Source: Rummagene, which extracts columns of genes from supplementary tables. Genes are given as human symbols even where the study used another organism, and not in the table's order.

Genes (8): ATG3, BAX, BBC3, GAPDH, HIF1A, HSF1, HSPA1A, VEGFA
Column: fcell-08-00473.nxml--Symbol
Caption: genes was normalized to GAPDH gene. Primers and reaction conditions are presented in the **Table 1**  The primers and conditions for qRT-PCRVEGFATG3Becn1HIF1HSF1HSP70HSP90HSP40BclXlPUMABAXGAPDH

Paper: PMC7308716
